Gene lists read by software from the paper's tables and supplementary files (Rummagene). Names were converted to human gene symbols, whatever the organism studied; row order is not kept.

Genes (5): GCKR, PNPLA3, SAMM50, PARVB, TM6SF2
Column: 40001_2025_Article_2576.nxml-Table_1-Gene_symbol

Genes (18): PDLIM4, HMGA1, APOC1, FRK, SPATA31H1, ROMO1, HEMGN, EIF2AK1, SAMM50, DPYSL5, APOB, HRH2, GCKR, PARVB, GPAM, AIDA, PNPLA3, ANKRD61
Column: 40001_2025_Article_2576.nxml-Table_3-Gene_symbol

Paper: PMC12016408
